Paper: PMC3622926
Gene lists read by software from the paper's tables and supplementary files (Rummagene). Names were converted to human gene symbols, whatever the organism studied; row order is not kept.

Column: mBio.00098-13.pdf-1-Gene; mBio.00098-13.nxml--Gene
Caption: and C-terminally StrepII-tagged ACBD3 in 293T cells and identified interacting proteins by mass spectrometry (**Table 1**)  Interacting proteins identified by AP-MS for ACBD3, TBC1D22A, TBC1D22B, and PI4KIIIbaACBD3TBC1D22ATMEM55BPI4KBPPM1HGOLGB1CPVLBCKDHABCKDHBALG6DLSTPA2G4PDCD6PEF1KIDINS220SRISTEAP3BLZF1DARS2DPY19L1XPNPEP3RPA1RPA3RPA2VPS35DPY30VPS26AEIF3MTBC1D22BPYCRLMAD2L1USP7ARFGEF1GBAPPP2R2AMTA2C10orf76LRFN4
Genes (38): ACBD3, ALG6, ARFGEF1, ARMH3, BCKDHA, BCKDHB, BLZF1, CPVL, DARS2, DLST, DPY19L1, DPY30, EIF3M, GBA1, GOLGB1, KIDINS220, LRFN4, MAD2L1, MTA2, PA2G4, PDCD6, PEF1, PI4KB, PIP4P1, PPM1H, PPP2R2A, PYCR3, RPA1, RPA2, RPA3, SRI, STEAP3, TBC1D22A, TBC1D22B, USP7, VPS26A, VPS35, XPNPEP3

Column: mbo002131479st1.xlsx-Table_SI_2_Background-Gene_Id
Caption: in 293T cells and identified interacting proteins by mass spectrometry (Table 1; see also **Tables S1, Tab SI.3A and SI.4**)  Supplemental Tables  Table S1, XLSX file, 0.4 MB
Genes (115): ACACA, ACTB, ATP1A1, ATP5F1A, ATP5F1B, ATXN2L, CAD, CCT3, CFL1, DDX17, DDX6, DHX9, DNAJA1, DNAJA2, EEF1A1, G3BP2, H1-4, HNRNPA1, HNRNPA2B1, HNRNPH1, HNRNPK, HNRNPM, HNRNPU, HSP90AB1, HSPA1B, HSPA9, HSPD1, IGF2BP1, KRT1, KRT16, KRT6A, KRT9, LSM12, MCCC1, MCCC2, MCRIP1, NPM1, NUCLEOLIN, NUFIP2, PABPC1, PC, PCCA, PCCB, PCMT1, PCNA, PHGDH, PRDX1, PRKDC, RPL10, RPL10A, RPL11, RPL12, RPL13, RPL13A, RPL14, RPL15, RPL17, RPL18, RPL18A, RPL19, RPL21, RPL23, RPL23A, RPL24, RPL26, RPL27A, RPL28, RPL29, RPL3, RPL30, RPL31, RPL32, RPL35, RPL37A, RPL4, RPL6, RPL7, RPL7A, RPL8, RPLP0, RPLP1, RPS11, RPS12, RPS14, RPS16, RPS17, RPS18, RPS19, RPS2, RPS23, RPS25, RPS27, RPS27A, RPS3, RPS3A, RPS4X, RPS5, RPS6, RPS7, RPS8, RTCB, SLC25A11, SLC25A13, SLC25A3, SLC25A5, SRRM2, SRSF3, SRSF6, TCP1, TRIM28, TUBA1B, TUBB4B, TUFM, VIM, YBX1

Column: mbo002131479st1.xlsx-Table_SI_4_Z-scores-Gene_Id
Caption: in 293T cells and identified interacting proteins by mass spectrometry (Table 1; see also **Tables S1, Tab SI.3A and SI.4**)  Supplemental Tables  Table S1, XLSX file, 0.4 MB
Genes (294): ABCD2, ABCD3, ACAD11, ACAD9, ACBD3, ADRM1, ADSL, AIFM1, ALDH18A1, ALDH3A2, ALDOC, ALG1, ALG6, ALG8, ANO2, ANXA11, AP2A2, ARCN1, ARFGEF1, ARMH3, ATP13A1, ATP1A1, ATP1B1, ATP2A2, ATP2B1, ATP2C1, ATP5F1A, ATP5F1B, ATP5MJ, ATP5PB, ATP5PD, B3GAT3, BAG2, BANF1, BCKDHA, BCKDHB, BLZF1, BOP1, BZW2, C1orf122, CAND1, CANX, CBX5, CCT2, CCT6A, CDK1, CHCHD3, CIAO2B, CKMT1B, CNIH4, CNNM4, COG1, COMT, COPB1, COPB2, COPG2, COX4I1, COX5A, COX5B, COX6B1, COX7A2, CPVL, CSE1L, CYC1, DARS2, DBT, DHCR7, DHRS7B, DHX15, DLD, DLST, DNAAF5, DNAJC10, DPY19L1, DPY30, DSCAML1, DTX2, DYNC1I2, DYNLL2, EBP, ECPAS, EEF2, EI24, EIF2B1, EIF2B2, EIF2B3, EIF2B4, EIF2B5, EIF3K, EIF3M, ELOB, ERLIN2, ESYT2, EXD2, EXOC1, FABP6, FAM241A, FASTKD1, FDPS, FLVCR1, FXR2, GBA1, GBF1, GCN1, GGH, GLMN, GLMP, GLUD1, GMDS, GOLGB1, GP2, GRPEL1, GTF3C3, HACD3, HADHA, HADHB, HAT1, HDAC1, HEATR1, HMGB1, HMGN3, HRNR, HSDL2, HSPA4, HSPB1, IDH3B, IMMT, IMPDH2, IPO4, IPO5, IPO7, IPO9, KARS1, KCMF1, KIDINS220, KIF2A, KLK15, KPNB1, LARS1, LBR, LRFN4, LYAR, MAD2L1, MBD3, MGST3, MLEC, MMGT1, MOGS, MON2, MRPL11, MRS2, MT-CO2, MTA2, MTCH2, MTX2, NACA, NCAPD2, NCF2, NDUFS7, NDUFS8, NDUFV2, OAT, OGDH, OSTC, PA2G4, PAPPA2, PCNP, PDCD6, PEF1, PFN1, PGRMC1, PHB1, PHB2, PHKG2, PI4KB, PICALM, PIP4P1, PNMA2, POC5, POMT1, PPIE, PPM1H, PPP2R1A, PPP2R2A, PRAF2, PREB, PRKDC, PSMD11, PSMD14, PSMD2, PTGES3, PURA, PYCR3, RAB11B, RAB11FIP2, RAB5C, RACK1, RBBP7, RBM15, REEP5, REEP6, RPA1, RPA2, RPA3, RPL37, RPL9, RPN1, RPS10-NUDT3, RPS21, RPS28, RPS5, RPSA, RTN3, RTN4, RUVBL1, RUVBL2, SAMM50, SCAMP2, SCN1A, SCO2, SEC22B, SET, SF3B3, SF3B5, SGTA, SLC1A4, SLC1A5, SLC25A11, SLC38A2, SLC7A1, SMC2, SNRNP200, SNRPA1, SNX27, SOD1, SRI, SRPRB, SSR3, SSR4, SSRP1, STEAP3, STOML2, STT3A, STUB1, SURF4, TAF15, TBC1D10A, TBC1D22A, TBC1D22B, TBC1D24, TBL1Y, TBL3, TIMM13, TIMM8A, TIMM8B, TM9SF4, TMED1, TMED10, TMED5, TMEM109, TMEM33, TMEM41B, TMX1, TNPO1, TNPO3, TNXB, TPI1, TPP1, TRIP13, UBE3C, UBR4, UQCRH, USP7, UTS2, VDAC1, VDAC2, VDAC3, VKORC1, VMA21, VMP1, VPS26A, VPS35, VTA1, VTN, WDR5, WDR82, XPNPEP3, XPO1, XPO5, XPO7, YIPF5, YWHAE, YWHAZ, ZNF662
